Source: Rummagene, which extracts columns of genes from supplementary tables. Genes are given as human symbols even where the study used another organism, and not in the table's order.

Genes (9): SP1, SP2, SP3, SP4, SP5, SP6, SP7, SP8, SP9
Column: ijerph-22-01141.nxml-Table_1-Code

Paper: PMC12294234
